Source: Rummagene, which extracts columns of genes from supplementary tables. Genes are given as human symbols even where the study used another organism, and not in the table's order.

Genes (1122): ABCA1 ABCA10 ABCA5 ABCA6 ABCC1 ABCC4 ABL2 ABR ACACB ACADM ACAP2 ACBD6 ACER2 ACTR3 ACTR6 ADAM17 ADAM22 ADAM32 ADAMTS6 ADAMTSL1 ADD3 ADGRA3 ADGRB3 ADGRE2 ADGRL3 ADIPOR2 ADNP ADPGK AFDN AFF1 AFF2 AFG2A AFTPH AGGF1 AGK AGO4 AGTPBP1 AHI1 AHSA1 AKAP1 AKAP11 AKAP12 AKAP7 AKR1E2 ALMS1 AMBRA1 AMD1 AMY2B AMZ2 ANAPC7 ANK3 ANKRD11 ANKRD12 ANKRD17 ANKRD36C ANKRD44 ANKS4B ANO5 ANXA4 AP3B1 AP3S2 APLF APLP2 APPL1 AREL1 ARFGAP2 ARFGEF1 ARHGAP10 ARHGAP28 ARHGAP32 ARHGAP35 ARHGAP5 ARHGAP8 ARHGEF12 ARHGEF7 ARID1B ARIH1 ARIH2 ARPC1B ARPC2 ARPIN-AP3S2 ASAP1 ASH1L ASH2L ASPHD1 ATAD1 ATAD2 ATAD2B ATAD3B ATE1 ATF2 ATF6 ATG7 ATL2 ATM ATP10B ATP11B ATP23 ATP2A2 ATP5PD ATP6V1E1 ATP8A1 ATP8B1 ATP9A ATP9B ATRX ATXN1 ATXN10 ATXN2 ATXN7 AURKA AUTS2 AXL B3GLCT B4GALT6 BACH1 BANP BARD1 BAZ2B BIRC6 BKGD BMAL2 BNC2 BNIP2 BPTF BRAF BRD10 BRF1 BRIP1 BROX BRWD1 C1orf116 C3orf52 CACTIN CACUL1 CAMK2G CAMKMT CAMSAP1 CAPNS1 CAPRIN1 CAPZA1 CARF CARHSP1 CARM1 CARMIL1 CARNMT1 CASP10 CASP8AP2 CBFA2T2 CBFB CBL CBR4 CCDC134 CCDC146 CCDC149 CCDC180 CCDC7 CCDC88A CCDC91 CCSER1 CCT3 CCT4 CD109 CD38 CD46 CDC14A CDC14B CDC25C CDC42 CDC42BPB CDCA7 CDK12 CDK13 CDK19 CDKAL1 CDR2 CEACAM5 CEP128 CEP162 CEP20 CEP72 CEP85L CEP89 CEPT1 CERS6 CES2 CFTR CGAS CHD1 CHD2 CHD6 CHD7 CHD9 CHN1 CHST15 CIRBP CLASP1 CLEC16A CLIP1 CLIP4 CNOT10 CNOT2 CNOT7 CNTRL COG5 COL5A1 COMMD1 COP1 COX5A CPQ CPT1A CRAMP1 CREB3L1 CREBBP CRIM1 CRPPA CSDE1 CSE1L CSF2RB CSNK1A1 CSNK1G1 CSPP1 CTBP1 CTBP2 CTDSPL2 CTNNA1 CTNNB1 CTNNBIP1 CTSZ CYP20A1 DACH1 DCAF5 DCBLD1 DCBLD2 DCTD DCUN1D4 DDI2 DDX46 DDX50 DENND1A DENND3 DENND4A DENND4C DENND5B DEPDC5 DGKD DGKE DGKH DHDDS DHRS3 DHX16 DHX35 DIPK2A DIS3L DISC1 DLG1 DMBT1 DMC1 DMXL2 DNAAF11 DNAAF9 DNAH14 DNAJC1 DNAJC3 DNM2 DNM3 DOCK11 DOCK6 DPP10 DPY19L1 DRAM1 DROSHA DYNC2LI1 DYRK1A DZIP3 EDEM3 EDIL3 EEF2K EFCAB14 EFR3A EHBP1 EHMT1 EIF2A EIF2AK1 EIF3B EIF3D EIF3M EIF4B EIF4G3 ELF1 ELF2 ELL2 ELP3 EMC2 ENC1 EP300 EPB41 EPB41L2 EPB41L4B EPB41L5 EPCAM EPHB2 EPHB4 EPS15 EPS8 ERC1 ERCC6L2 ERGIC1 ERGIC2 ERI1 ERI3 ERICH1 ERMARD ERMP1 ESYT2 ETNK1 EVI5 EVPL EXOC5 EXOC6 EXOSC1 EYA3 EZH2 FAF1 FAM117B FAM120B FAM13B FAM168B FANCA FANCL FARP1 FARP2 FASTKD1 FAT1 FBLN1 FBXL13 FBXL5 FBXO11 FBXO9 FBXW8 FCHO2 FCHSD2 FCSK FDFT1 FGD4 FHDC1 FHIT FIP1L1 FLVCR1 FMN1 FNDC3B FNTA FOCAD FOXK2 FOXN2 FOXN3 FOXP1 FRMD4A FRYL FUT8 FXR1 GAB1 GABPB1 GALK2 GANAB GART GAS7 GDA GDAP2 GFM2 GFPT1 GGA3 GGCX GGPS1 GIGYF2 GLCCI1 GLI3 GLIS3 GMDS GMPS GNPTAB GOLGA4 GOLM2 GON4L GOSR1 GPBP1L1 GPR137B GSDMB GSK3B GSPT1 GSTA1 GTF2E1 GTF2H3 HACE1 HAUS6 HDAC9 HECTD1 HECTD4 HERC4 HERPUD1 HIBADH HIKESHI HINFP HLA-A HMBOX1 HMGCL HMGCS1 HNRNPA2B1 HOOK3 HP1BP3 HPS5 HSD17B12 HSPA9 HSPE1 HSPG2 HUWE1 IARS1 IBTK ICE2 IFI30 IFT38 IFT43 IGSF5 IL13RA1 IL4R IL6ST INO80 INTS2 INTS6L INTU IPO11 IPO9 IQCM IRAK3 ITCH ITGA1 ITGA7 ITGAL ITLN2 ITPA ITPR2 ITSN2 KANK1 KANK2 KANSL1 KANSL2 KAT6B KAT7 KATNA1 KCTD3 KDM1B KDM4C KDM5A KDM6A KDM8 KHDRBS1 KIAA0319L KIAA1191 KIF13B KIF16B KIF20B KIF2C KLHL24 KLRC2 KMT2C KMT2E KMT5B KPNB1 KREMEN1 KTN1 L3MBTL4 LACTB2 LAMA2 LARGE1 LARP1B LARP4 LARP4B LATS1 LCLAT1 LDLR LDLRAD3 LEFTY2 LEMD3 LGR4 LIFR LIMK2 LIN9 LMBR1 LMF1 LNPEP LNPK LNX2 LPAR1 LPGAT1 LPP LRBA LRCH1 LRCH3 LRP6 LRPPRC LRRFIP1 LRRFIP2 LRRK1 LSM14A LSM8 LYPLAL1 LYST LZIC MAD1L1 MAGI1 MAGI3 MAMDC2 MAN1A2 MANBA MAP2K1 MAP3K13 MAP3K4 MAP4 MAP4K3 MAPK8 MARK3 MARK4 MBD2 MBOAT1 MBOAT2 MCFD2 MCM3AP MCM6 MCTP2 MCUB MDFI ME3 MEF2C MEMO1 MET METTL25 MFN1 MGAT5 MGRN1 MGST2 MIA2 MICU1 MID2 MIER1 MIGA1 MIMS1 MINDY3 MIPOL1 MKLN1 MLLT3 MOB1A MPND MPRIP MROH7 MRPL22 MRPL47 MRRF MT1H MT1X MTA3 MTMR1 MTMR12 MTMR3 MTO1 MTRF1 MTUS1 MUC20 MYCBP2 MYO1E MYO5B MYOCD MYSM1 N4BP2L2 NADK2 NAPB NAPEPLD NARS2 NAXD NBAS NCBP3 NCOA1 NCOA3 NCOR2 NDFIP2 NDRG3 NDUFS4 NECTIN3 NEDD4L NEK11 NEK4 NF1 NFE2L2 NFIX NFX1 NFYB NHLRC2 NLK NMD3 NOM1 NOPCHAP1 NPEPPS NPHP1 NPHP4 NPNT NR1D2 NR2C2 NR5A2 NRIP1 NSD2 NSD3 NSMCE2 NSMCE4A NSUN2 NT5C2 NUDT10 NUP153 NUP205 NUP54 NUP98 OGA OGDH OPHN1 ORC5 OSBPL9 OSTC OTUD4 OTULIN OXCT1 PACSIN2 PAFAH1B2 PAG1 PAK1 PALS1 PAN3 PAPOLA PAPSS1 PARD3B PARP4 PASK PATJ PBRM1 PCCA PCM1 PCMT1 PCMTD1 PCNX1 PCNX2 PCSK6 PDCD11 PDCD4 PDE3A PDE4D PDE5A PDE8A PDHX PDIA3 PDK1 PDS5A PDSS2 PEAK1 PER2 PEX1 PEX13 PFKFB4 PGAP3 PHACTR2 PHACTR4 PHC3 PHF14 PHF20 PHF21A PHF7 PHIP PHKB PHLPP2 PIAS1 PIAS2 PICALM PIGP PIGR PIK3C2A PIK3C2B PIK3C3 PIK3R1 PIK3R3 PIP5K1A PIP5K1C PKP4 PLCE1 PLCG2 PLCL2 PLEKHH2 PLPP1 PLSCR4 PLXNA2 PLXNC1 PMS1 POC1B POF1B POGZ POLE2 POLI PPA1 PPARG PPFIA1 PPFIBP2 PPIG PPM1D PPP6R3 PRDM2 PRELID2 PREX1 PREX2 PRH1 PRIMPOL PRKACB PRKAR1B PRKCA PRKCB PRKG1 PRORP PROX1 PRPSAP2 PRR5L PRRC2C PRUNE1 PSD3 PSEN1 PSMA4 PSME3 PSME3IP1 PSME4 PTBP2 PTBP3 PTCD3 PTER PTGES3 PTK2 PTP4A2 PTPN12 PTPN22 PTPN4 PTPRA PTPRG PTPRK PTPRM PUM1 PWWP2A R3HDM2 RAB1A RAB27A RAB3IP RAB5A RAB6A RAB7A RABGAP1 RACGAP1 RAD18 RALBP1 RALGAPA2 RANBP17 RAP1B RAPGEF2 RASA3 RASGRP1 RASSF3 RAVER2 RBBP8 RBFOX3 RBM12 RBM23 RBM39 RBM41 RBM5 RBPMS REPS2 RERE RGS12 RHBDD1 RICTOR RILPL1 RMDN2 RMDN3 RNASEH2B RNF13 RNF216 RNF217 RNF24 RNF34 RNGTT ROCK2 RPL14 RPN2 RPRD1B RPS5 RPTOR RRAS2 RRP7A RSF1 RSL1D1 RUNX1 RUNX2 RYK SAFB SAMD12 SAMHD1 SANBR SASH1 SATB1 SATB2 SBDS SBNO1 SCLT1 SCMH1 SDHA SEC11A SEC22A SEC31A SEC61A1 SEC62 SEC63 SEL1L3 SELENOI SENP6 SEPSECS SEPTIN7 SERGEF SERINC3 SESTD1 SETBP1 SETD2 SETDB2 SF3B3 SFMBT2 SH3PXD2A SIDT1 SIN3A SIPA1L1 SIPA1L2 SIPA1L3 SKA3 SLC12A2 SLC15A4 SLC19A2 SLC22A3 SLC25A13 SLC25A26 SLC26A3 SLC37A3 SLC38A1 SLC4A4 SLC4A7 SLC7A6 SLC8A1 SLCO4A1 SLF2 SLMAP SLTM SMARCC1 SMC5 SMG1 SMOC2 SMYD3 SND1 SNX13 SNX2 SNX25 SNX27 SNX5 SNX7 SOBP SOD2 SORBS1 SOS2 SOX13 SP140L SPAG1 SPAG16 SPAG9 SPAST SPATS2 SPECC1 SPECC1L SPG11 SPG7 SPIDR SPPL2A SRBD1 SRP54 SRPK1 SRPK2 SRSF4 SSBP2 SSH2 ST7L STAG1 STAMBPL1 STIL STIP1 STK35 STK38 STK39 STK4 STON1-GTF2A1L STRN3 STX16 STXBP4 STXBP5 SUCLG2 SUCO SULT1A2 SUSD1 SUSD6 SYNJ1 TAB2 TACC1 TAMM41 TANC1 TANK TARS3 TASOR TASOR2 TASP1 TAX1BP1 TBC1D1 TBC1D12 TBC1D22A TBC1D31 TBCD TBCK TBPL1 TCEA3 TDRD3 TEP1 TET1 TET3 TEX2 TFEC TFPI TFRC TGFB1 TGFBR1 TGFBR2 THADA THAP4 THSD1 THSD4 TIA1 TIMMDC1 TJP1 TLCD4 TLK2 TM7SF3 TMCC1 TMED2 TMEM116 TMEM131 TMEM135 TMEM245 TMEM268 TMEM38B TMEM59 TMEM71 TMOD2 TMPRSS2 TMTC1 TNXB TOLLIP TOP6BL TOPBP1 TOX TP53BP1 TPM3 TPT1 TRABD2A TRAPPC6B TRAPPC9 TRIM37 TRIM69 TRIO TRIP12 TRIQK TRMT2B TRMU TRPM7 TSEN2 TSHZ1 TSLIG1 TSPAN15 TSPAN3 TTBK2 TTC28 TTC3 TTC33 TTLL1 TUBG1 TUBGCP4 TULP4 TYW1B UBA2 UBAP2 UBE2D2 UBE2F UBE2G1 UBE2Q2 UBE3A UBE3C UBE3D UBQLN1 UBR4 UBR5 UCK2 UFSP2 UGGT2 UGP2 UMPS UNC13B UQCC1 URI1 USP1 USP28 USP3 USP31 USP33 USP34 USP53 USP7 USP8 USPL1 UTY UXS1 VAPA VAPB VAT1 VAV3 VIL1 VIRMA VMP1 VPS13A VPS13B VPS13C VPS35L VPS37A VPS50 VRK1 VTA1 WDFY1 WDFY3 WDR20 WDR26 WDR37 WDR41 WDR7 WHAMM WWC3 WWP1 WWTR1 XPNPEP3 XPO1 XPO6 XPR1 XRN1 XRN2 YAF2 YAP1 YEATS2 YIPF6 YTHDC2 YTHDF1 YY1AP1 ZBTB20 ZBTB35 ZBTB38 ZBTB8A ZC3H12C ZC3H7B ZCCHC4 ZCCHC7 ZDHHC20 ZDHHC4 ZEB1 ZFAND4 ZFHX3 ZFPM2 ZFR ZFY ZFYVE1 ZFYVE16 ZFYVE26 ZMYM2 ZMYND11 ZMYND8 ZNF133 ZNF208 ZNF215 ZNF236 ZNF268 ZNF346 ZNF451 ZNF462 ZNF483 ZNF510 ZNF544 ZNF562 ZNF566 ZNF569 ZNF586 ZNF587 ZNF608 ZNF611 ZNF626 ZNF638 ZNF644 ZNF727 ZNF737 ZNF800 ZNF827 ZNFX1 ZNRF2 ZRANB1 ZW10 ZZZ3
Column: 41598_2024_71465_MOESM6_ESM.xlsx-Table_S4_1_CRC-vs-CRCP-diff-gene

Genes (1040): ABCA1 ABCA10 ABCA5 ABCA6 ABCC4 ABL2 ABR ACACB ACADM ACAP2 ACBD6 ACER2 ACTR3 ACTR6 ADAM17 ADAM22 ADAM32 ADAMTS6 ADD3 ADGRA3 ADGRB3 ADGRE2 ADGRL3 ADIPOR2 ADNP ADPGK AFDN AFF1 AFF2 AFG2A AFTPH AGGF1 AGK AGO4 AGTPBP1 AHI1 AHSA1 AKAP11 AKAP12 AKAP7 AKR1E2 ALMS1 AMBRA1 AMD1 AMY2B ANAPC7 ANK3 ANKRD11 ANKRD12 ANKRD17 ANKRD36C ANKRD44 ANO5 ANXA4 AP3B1 APLF APLP2 APPL1 AREL1 ARFGAP2 ARFGEF1 ARHGAP10 ARHGAP28 ARHGAP32 ARHGAP35 ARHGAP5 ARHGAP8 ARHGEF12 ARHGEF7 ARID1B ARIH1 ARIH2 ARPC1B ARPC2 ARPIN-AP3S2 ASAP1 ASH1L ASH2L ASPHD1 ATAD1 ATAD2 ATAD2B ATE1 ATF2 ATF6 ATG7 ATL2 ATM ATP10B ATP11B ATP23 ATP2A2 ATP5PD ATP6V1E1 ATP8A1 ATP9A ATP9B ATRX ATXN1 ATXN10 ATXN2 ATXN7 AURKA AUTS2 AXL B3GLCT B4GALT6 BACH1 BANP BARD1 BAZ2B BIRC6 BKGD BMAL2 BNC2 BNIP2 BPTF BRAF BRD10 BRF1 BRIP1 BROX BRWD1 CACTIN CACUL1 CAMK2G CAMKMT CAMSAP1 CAPNS1 CAPRIN1 CAPZA1 CARF CARHSP1 CARM1 CARMIL1 CARNMT1 CASP8AP2 CBFA2T2 CBFB CBL CBR4 CCDC134 CCDC146 CCDC149 CCDC7 CCDC88A CCDC91 CCSER1 CCT3 CCT4 CD109 CD38 CD46 CDC14A CDC14B CDC25C CDC42 CDC42BPB CDCA7 CDK12 CDK13 CDK19 CDKAL1 CDR2 CEP128 CEP162 CEP20 CEP72 CEP85L CEP89 CEPT1 CERS6 CES2 CGAS CHD1 CHD2 CHD6 CHD7 CHD9 CHN1 CHST15 CIRBP CLASP1 CLEC16A CLIP1 CLIP4 CNOT10 CNOT2 CNOT7 CNTRL COG5 COL5A1 COMMD1 COP1 COX5A CPNE1 CPQ CPT1A CRAMP1 CREB3L1 CREBBP CRIM1 CRPPA CSDE1 CSE1L CSF2RB CSNK1A1 CSNK1G1 CSPP1 CTBP1 CTBP2 CTDSPL2 CTNNA1 CTNNB1 CTNNBIP1 CYP20A1 DACH1 DCAF5 DCBLD1 DCBLD2 DCTD DCUN1D4 DDI2 DDX46 DDX50 DENND1A DENND3 DENND4A DENND4C DENND5B DEPDC5 DGKE DGKH DHDDS DHRS3 DHX35 DIPK2A DIS3L DISC1 DLG1 DMBT1 DMC1 DMXL2 DNAAF11 DNAAF9 DNAH14 DNAJC1 DNAJC3 DNM2 DOCK11 DPP10 DPY19L1 DRAM1 DROSHA DYNC2LI1 DYRK1A DZIP3 EDEM3 EDIL3 EEF2K EFCAB14 EFR3A EHBP1 EHMT1 EIF2A EIF2AK1 EIF3B EIF3D EIF3M EIF4B EIF4G3 ELF1 ELF2 ELL2 ELP3 EMC2 ENC1 EP300 EPB41 EPB41L2 EPB41L4B EPB41L5 EPCAM EPHB2 EPHB4 EPS15 EPS8 ERC1 ERGIC1 ERGIC2 ERI3 ERICH1 ERMARD ERMP1 ESYT2 ETNK1 EVI5 EXOC5 EXOC6 EXOSC1 EYA3 EZH2 FAF1 FAM117B FAM13B FAM168B FANCA FANCL FARP1 FARP2 FASTKD1 FAT1 FBLN1 FBXL13 FBXL5 FBXO11 FBXO9 FBXW8 FCHO2 FCHSD2 FCSK FDFT1 FGD4 FHDC1 FHIT FIP1L1 FLVCR1 FMN1 FNDC3B FNTA FOCAD FOXK2 FOXN2 FOXN3 FOXP1 FRMD4A FRYL FUT8 FXR1 GABPB1 GALK2 GANAB GART GAS7 GDAP2 GFM2 GFPT1 GGA3 GGCX GGPS1 GIGYF2 GLCCI1 GLI3 GLIS3 GMDS GMPS GNPTAB GOLGA4 GOLM2 GON4L GOSR1 GPBP1L1 GPR137B GSDMB GSK3B GSPT1 GTF2E1 GTF2H3 HACE1 HAUS6 HDAC9 HECTD1 HECTD4 HERC4 HERPUD1 HIBADH HIKESHI HINFP HMBOX1 HMGCL HMGCS1 HOOK3 HP1BP3 HPS5 HSPA9 HSPE1 HSPG2 HUWE1 IARS1 IBTK ICE2 IFI30 IFT38 IFT43 IL4R INO80 INTS2 INTS6L INTU IPO11 IPO9 IRAK3 ITCH ITGA1 ITGA7 ITPA ITPR2 ITSN2 KANK1 KANK2 KANSL2 KAT6B KAT7 KATNA1 KCTD3 KDM1B KDM4C KDM5A KDM6A KDM8 KHDRBS1 KIAA0319L KIAA1191 KIF13B KIF16B KIF20B KIF2C KLHL24 KMT2C KMT2E KMT5B KPNB1 KREMEN1 KTN1 L3MBTL4 LACTB2 LARGE1 LARP1B LARP4 LARP4B LATS1 LCLAT1 LDLR LDLRAD3 LEMD3 LGR4 LIFR LIMK2 LIN9 LMBR1 LMF1 LNPEP LNPK LNX2 LPAR1 LPGAT1 LPP LRBA LRCH1 LRCH3 LRP6 LRPPRC LRRFIP1 LRRFIP2 LRRK1 LSM14A LYPLAL1 LYST LZIC MAD1L1 MAGI1 MAGI3 MAN1A2 MANBA MAP2K1 MAP3K13 MAP3K4 MAP4 MAP4K3 MAPK8 MARK3 MARK4 MBD2 MBOAT2 MCFD2 MCM3AP MCM6 MCTP2 MCUB ME3 MEF2C MEMO1 MET MFN1 MGAT5 MGRN1 MGST2 MIA2 MICU1 MID2 MIER1 MIGA1 MIMS1 MINDY3 MIPOL1 MKLN1 MLLT3 MOB1A MPND MPRIP MRPL22 MRPL47 MRRF MTMR1 MTMR12 MTMR3 MTO1 MTRF1 MTUS1 MYCBP2 MYO1E MYO5B MYOCD MYSM1 N4BP2L2 NAA38 NADK2 NAPB NAPEPLD NARS2 NAXD NBAS NCBP3 NCOA1 NCOA3 NCOR2 NDFIP2 NDRG3 NECTIN3 NEDD4L NEK11 NEK4 NF1 NFIX NFX1 NFYB NHLRC2 NLK NMD3 NOM1 NOPCHAP1 NPEPPS NPHP1 NPHP4 NPNT NR1D2 NR2C2 NR5A2 NRIP1 NSD2 NSD3 NSMCE2 NSMCE4A NSUN2 NT5C2 NUP153 NUP205 NUP54 NUP98 OGA OGDH OPHN1 ORC5 OSBPL9 OSTC OTUD4 OTULIN OXCT1 PACSIN2 PAFAH1B2 PAG1 PAK1 PALS1 PAN3 PAPOLA PAPSS1 PARD3B PASK PBRM1 PCCA PCM1 PCMTD1 PCNX1 PCNX2 PCSK6 PDCD11 PDCD4 PDE3A PDE4D PDE5A PDE8A PDHX PDIA3 PDK1 PDS5A PDSS2 PEAK1 PER2 PEX1 PEX13 PFKFB4 PGAP3 PHACTR2 PHACTR4 PHC3 PHF14 PHF20 PHF21A PHF7 PHIP PHKB PHLPP2 PIAS1 PIAS2 PICALM PIGP PIK3C2A PIK3C3 PIK3R1 PIK3R3 PIP5K1A PIP5K1C PKP4 PLCE1 PLCG2 PLCL2 PLEKHH2 PLPP1 PLXNA2 PLXNC1 PMS1 POC1B POF1B POGZ POLE2 POLI PPA1 PPARG PPFIA1 PPFIBP2 PPIG PPM1D PPP6R3 PRDM2 PRELID2 PREX1 PREX2 PRIMPOL PRKACB PRKAR1B PRKCA PRKCB PRKG1 PRORP PROX1 PRPSAP2 PRR5L PRRC2C PRUNE1 PSD3 PSEN1 PSMA4 PSME3 PSME3IP1 PSME4 PTBP2 PTBP3 PTCD3 PTER PTGES3 PTK2 PTP4A2 PTPN12 PTPN22 PTPN4 PTPRA PTPRG PTPRK PTPRM PUM1 PWWP2A R3HDM2 RAB1A RAB27A RAB3IP RAB5A RAB6A RAB7A RABGAP1 RACGAP1 RAD18 RALBP1 RALGAPA2 RANBP17 RAP1B RASA3 RASGRP1 RAVER2 RBBP8 RBM23 RBM39 RBM41 RBM5 RBPMS REPS2 RERE RGS12 RHBDD1 RICTOR RILPL1 RMDN2 RMDN3 RNASEH2B RNF13 RNF216 RNF217 RNF24 RNF34 RNGTT ROCK2 RPL14 RPN2 RPRD1B RPS5 RPTOR RRAS2 RRP7A RSF1 RSL1D1 RUNX1 RUNX2 RYK SAFB SAMHD1 SANBR SASH1 SATB1 SATB2 SBDS SBNO1 SCLT1 SCMH1 SEC11A SEC22A SEC31A SEC62 SEC63 SEL1L3 SELENOI SENP6 SEPSECS SERGEF SERINC3 SESTD1 SETBP1 SETD2 SETDB2 SF3B3 SFMBT2 SH3PXD2A SIDT1 SIN3A SIPA1L2 SIPA1L3 SKA3 SLC12A2 SLC15A4 SLC19A2 SLC22A3 SLC25A13 SLC25A26 SLC37A3 SLC4A4 SLC4A7 SLC7A6 SLC8A1 SLF2 SLMAP SLTM SMARCC1 SMC5 SMG1 SMOC2 SMYD3 SND1 SNX13 SNX2 SNX25 SNX27 SNX5 SNX7 SOBP SOD2 SORBS1 SOS2 SOX13 SP140L SPAG1 SPAG16 SPAG9 SPAST SPATS2 SPECC1 SPECC1L SPG11 SPG7 SPIDR SPPL2A SRBD1 SRP54 SRPK1 SRPK2 SRSF4 SSBP2 SSH2 ST7L STAG1 STAMBPL1 STIL STIP1 STK35 STK38 STK39 STK4 STON1-GTF2A1L STRN3 STX16 STXBP4 STXBP5 SUCLG2 SUCO SUSD1 SUSD6 SYNJ1 TAB2 TAMM41 TANC1 TANK TARS3 TAS2R14 TASOR TASOR2 TASP1 TAX1BP1 TBC1D1 TBC1D12 TBC1D22A TBC1D31 TBCD TBCK TBPL1 TCEA3 TDRD3 TEP1 TET1 TET3 TEX2 TFPI TFRC TGFB1 TGFBR1 THADA THAP4 THSD1 THSD4 TIA1 TIMMDC1 TJP1 TLCD4 TLK2 TM7SF3 TMCC1 TMED2 TMEM116 TMEM131 TMEM135 TMEM245 TMEM268 TMEM38B TMEM59 TMEM71 TMOD2 TMTC1 TOLLIP TOP6BL TOPBP1 TOX TP53BP1 TPM3 TPT1 TRABD2A TRAPPC6B TRAPPC9 TRIM37 TRIM69 TRIO TRIP12 TRIQK TRMT2B TRMU TRPM7 TSEN2 TSHZ1 TSLIG1 TSPAN15 TSPAN3 TTBK2 TTC28 TTC3 TTC33 TTLL1 TUBG1 TUBGCP4 TULP4 TYW1B UBA2 UBAP2 UBE2D2 UBE2G1 UBE2Q2 UBE3C UBE3D UBQLN1 UBR4 UBR5 UCK2 UFSP2 UGGT2 UGP2 UMPS UNC13B UQCC1 URI1 USP1 USP28 USP3 USP31 USP33 USP34 USP53 USP7 USP8 USPL1 UTY UXS1 VAPA VAPB VIL1 VIRMA VMP1 VPS13A VPS13B VPS13C VPS35L VPS37A VPS50 VRK1 VTA1 WDFY1 WDFY3 WDR20 WDR26 WDR37 WDR41 WDR7 WWC3 WWP1 WWTR1 XPNPEP3 XPO1 XPO6 XPR1 XRN1 XRN2 YAF2 YAP1 YEATS2 YIPF6 YTHDC2 YTHDF1 YY1AP1 ZBTB20 ZBTB35 ZBTB38 ZBTB8A ZC3H12C ZC3H7B ZCCHC4 ZCCHC7 ZDHHC20 ZDHHC4 ZEB1 ZFAND4 ZFHX3 ZFPM2 ZFR ZFY ZFYVE1 ZFYVE16 ZFYVE26 ZMYM2 ZMYND11 ZMYND8 ZNF133 ZNF208 ZNF215 ZNF268 ZNF346 ZNF451 ZNF462 ZNF483 ZNF510 ZNF544 ZNF562 ZNF566 ZNF569 ZNF586 ZNF608 ZNF611 ZNF626 ZNF638 ZNF644 ZNF737 ZNF800 ZNF827 ZNFX1 ZNRF2 ZRANB1 ZW10 ZZZ3
Column: 41598_2024_71465_MOESM6_ESM.xlsx-Table_S4_1_CRC-vs-CRCP-diff-genesymbol_circBase; 41598_2024_71465_MOESM8_ESM.xlsx-Table_S6_3-genesymbol_circBase

Genes (992): ABCA1 ABCA10 ABCA5 ABCA6 ABCC1 ABCC4 ABL2 ABR ACACB ACADM ACAP2 ACBD6 ACER2 ACTR3 ACTR6 ADAM17 ADAM22 ADAM32 ADAMTS6 ADD3 ADGRA3 ADGRB3 ADGRE2 ADGRL3 ADIPOR2 ADNP ADPGK AFDN AFF1 AFF2 AFG2A AFTPH AGGF1 AGK AGO4 AGTPBP1 AHI1 AHSA1 AKAP1 AKAP11 AKAP12 AKAP7 AKR1E2 ALMS1 AMBRA1 AMD1 AMY2B ANAPC7 ANK3 ANKRD12 ANKRD17 ANKRD36C ANKRD44 ANO5 ANXA4 AP3B1 AP3S2 APLP2 APPL1 AREL1 ARFGAP2 ARFGEF1 ARHGAP10 ARHGAP28 ARHGAP32 ARHGAP5 ARHGEF12 ARHGEF7 ARID1B ARIH1 ARIH2 ARPC2 ARPIN-AP3S2 ASAP1 ASH1L ASH2L ASPHD1 ATAD1 ATAD2 ATAD2B ATE1 ATF2 ATF6 ATG7 ATL2 ATM ATP10B ATP11B ATP23 ATP2A2 ATP5PD ATP6V1E1 ATP8A1 ATP9A ATP9B ATRX ATXN1 ATXN10 ATXN2 ATXN7 AURKA AUTS2 AXL B3GLCT B4GALT6 BACH1 BANP BARD1 BAZ2B BIRC6 BKGD BMAL2 BNC2 BNIP2 BPTF BRAF BRD10 BRF1 BRIP1 BROX BRWD1 C1orf116 C3orf52 CACTIN CACUL1 CAMK2G CAMSAP1 CAPNS1 CAPRIN1 CAPZA1 CARF CARHSP1 CARM1 CARMIL1 CARNMT1 CASP8AP2 CBFA2T2 CBFB CBL CBR4 CCDC134 CCDC146 CCDC149 CCDC88A CCDC91 CCSER1 CCT3 CCT4 CD109 CD38 CD46 CDC14A CDC14B CDC25C CDC42 CDC42BPB CDCA7 CDK12 CDK13 CDK19 CDKAL1 CDR2 CEP128 CEP162 CEP20 CEP72 CEP85L CEP89 CEPT1 CERS6 CES2 CFTR CGAS CHD1 CHD2 CHD6 CHD7 CHD9 CHST15 CIRBP CLASP1 CLEC16A CLIP1 CLIP4 CNOT10 CNOT2 CNOT7 CNTRL COG5 COL5A1 COMMD1 COP1 COX5A CPQ CPT1A CRAMP1 CREB3L1 CREBBP CRIM1 CRPPA CSDE1 CSE1L CSF2RB CSNK1A1 CSNK1G1 CSPP1 CTBP1 CTDSPL2 CTNNA1 CTNNB1 CTNNBIP1 CYP20A1 DACH1 DCAF5 DCBLD1 DCBLD2 DCUN1D4 DDI2 DDX46 DDX50 DENND1A DENND3 DENND4A DENND4C DENND5B DEPDC5 DGKE DGKH DHDDS DHRS3 DHX16 DHX35 DIS3L DISC1 DLG1 DMBT1 DMC1 DMXL2 DNAAF11 DNAAF9 DNAH14 DNAJC1 DNAJC3 DNM2 DOCK11 DOCK6 DPP10 DPY19L1 DRAM1 DROSHA DYNC2LI1 DZIP3 EDEM3 EDIL3 EEF2K EFCAB14 EFR3A EHBP1 EHMT1 EIF2A EIF2AK1 EIF3B EIF3D EIF3M EIF4B EIF4G3 ELF2 ELL2 ELP3 EMC2 ENC1 EP300 EPB41 EPB41L2 EPB41L4B EPB41L5 EPCAM EPHB2 EPHB4 EPS15 ERC1 ERCC6L2 ERGIC1 ERI3 ERICH1 ERMARD ERMP1 ESYT2 ETNK1 EVI5 EXOC5 EXOC6 EXOSC1 EYA3 EZH2 FAF1 FAM117B FAM120B FAM13B FAM168B FANCA FANCL FARP1 FARP2 FASTKD1 FAT1 FBLN1 FBXL13 FBXL5 FBXO11 FBXO9 FBXW8 FCHO2 FCHSD2 FCSK FGD4 FHDC1 FHIT FIP1L1 FLVCR1 FMN1 FNDC3B FOCAD FOXK2 FOXN2 FOXP1 FRMD4A FRYL FXR1 GABPB1 GALK2 GANAB GART GAS7 GDA GDAP2 GFM2 GFPT1 GGA3 GGCX GIGYF2 GLCCI1 GLI3 GLIS3 GMDS GMPS GNPTAB GOLGA4 GOLM2 GON4L GOSR1 GPBP1L1 GPR137B GSDMB GSK3B GSPT1 GTF2E1 GTF2H3 HACE1 HAUS6 HDAC9 HECTD1 HECTD4 HERC4 HERPUD1 HIKESHI HINFP HMBOX1 HMGCL HMGCS1 HNRNPA2B1 HOOK3 HPS5 HSD17B12 HSPA9 HSPG2 HUWE1 IARS1 IBTK ICE2 IL13RA1 IL4R IL6ST INO80 INTS2 INTS6L INTU IPO11 IPO9 IRAK3 ITCH ITGA1 ITGA7 ITGAL ITPR2 ITSN2 KANK1 KANK2 KANSL1 KAT6B KAT7 KATNA1 KCTD3 KDM1B KDM4C KDM5A KDM6A KHDRBS1 KIAA0319L KIAA1191 KIF16B KIF20B KIF2C KLHL24 KMT2C KMT2E KMT5B KPNB1 KREMEN1 KTN1 L3MBTL4 LACTB2 LARGE1 LARP1B LARP4 LARP4B LATS1 LCLAT1 LDLR LDLRAD3 LEMD3 LGR4 LIFR LIMK2 LIN9 LMBR1 LMF1 LNPK LNX2 LPAR1 LPGAT1 LPP LRBA LRCH1 LRCH3 LRP6 LRPPRC LRRFIP1 LRRFIP2 LRRK1 LSM14A LSM8 LYST LZIC MAD1L1 MAGI1 MAGI3 MAN1A2 MAP2K1 MAP3K13 MAP3K4 MAP4 MAP4K3 MAPK8 MARK3 MARK4 MBD2 MBOAT1 MCFD2 MCM3AP MCM6 MCTP2 MCUB ME3 MEF2C MEMO1 MET MGAT5 MGRN1 MGST2 MIA2 MICU1 MID2 MIER1 MIGA1 MIMS1 MINDY3 MIPOL1 MKLN1 MLLT3 MOB1A MPND MPRIP MROH7 MRPL47 MRRF MTA3 MTMR1 MTMR12 MTMR3 MTO1 MTRF1 MTUS1 MYCBP2 MYO1E MYO5B MYOCD MYSM1 N4BP2L2 NADK2 NAPB NAPEPLD NARS2 NAXD NBAS NCBP3 NCOA3 NCOR2 NDRG3 NECTIN3 NEDD4L NEK11 NEK4 NF1 NFIX NFX1 NFYB NHLRC2 NLK NMD3 NOM1 NOPCHAP1 NPEPPS NPHP1 NPHP4 NPNT NR1D2 NR2C2 NR5A2 NSD2 NSD3 NSMCE4A NSUN2 NT5C2 NUP153 NUP205 NUP54 NUP98 OGA OGDH OPHN1 ORC5 OSBPL9 OSTC OTUD4 OXCT1 PACSIN2 PAFAH1B2 PAK1 PALS1 PAN3 PAPOLA PAPSS1 PARD3B PARP4 PASK PATJ PBRM1 PCCA PCM1 PCMT1 PCMTD1 PCNX1 PCNX2 PCSK6 PDCD11 PDCD4 PDE3A PDE4D PDE5A PDE8A PDHX PDIA3 PDK1 PDS5A PER2 PEX1 PEX13 PFKFB4 PGAP3 PHACTR2 PHACTR4 PHC3 PHF14 PHF20 PHF21A PHF7 PHIP PHKB PHLPP2 PIAS1 PIAS2 PICALM PIGP PIK3C2A PIK3C3 PIK3R1 PIK3R3 PIP5K1A PIP5K1C PKP4 PLCE1 PLCG2 PLCL2 PLEKHH2 PLPP1 PLXNA2 PLXNC1 PMS1 POC1B POF1B POGZ POLE2 POLI PPA1 PPARG PPFIA1 PPFIBP2 PPIG PPM1D PPP6R3 PRDM2 PRELID2 PREX1 PREX2 PRIMPOL PRKACB PRKAR1B PRKCA PRKCB PRKG1 PRORP PROX1 PRPSAP2 PRR5-ARHGAP8 PRRC2C PRUNE1 PSD3 PSEN1 PSMA4 PSME3 PSME3IP1 PSME4 PTBP2 PTBP3 PTCD3 PTER PTGES3 PTK2 PTPN12 PTPN22 PTPN4 PTPRA PTPRK PTPRM PUM1 PWWP2A R3HDM2 RAB1A RAB27A RAB3IP RAB5A RAB6A RAB7A RABGAP1 RACGAP1 RAD18 RALBP1 RALGAPA2 RANBP17 RAP1B RAPGEF2 RASA3 RASGRP1 RAVER2 RBBP8 RBM23 RBM39 RBM41 RBM5 RBPMS REPS2 RERE RGS12 RICTOR RILPL1 RMDN3 RNASEH2B RNF13 RNF216 RNF217 RNF24 RNF34 RNGTT RPN2 RPRD1B RPS5 RPTOR RRAS2 RSF1 RSL1D1 RUNX1 RUNX2 SAFB SANBR SASH1 SATB1 SATB2 SBDS SBNO1 SCLT1 SCMH1 SDHA SEC11A SEC22A SEC31A SEC62 SEC63 SEL1L3 SELENOI SENP6 SEPSECS SEPTIN7 SERGEF SERINC3 SESTD1 SETBP1 SETD2 SETDB2 SF3B3 SFMBT2 SH3PXD2A SIDT1 SIN3A SIPA1L1 SIPA1L2 SIPA1L3 SKA3 SLC12A2 SLC15A4 SLC19A2 SLC22A3 SLC25A13 SLC25A26 SLC26A3 SLC4A4 SLC4A7 SLC7A6 SLC8A1 SLCO4A1 SLF2 SLMAP SMARCC1 SMC5 SMG1 SMOC2 SMYD3 SND1 SNX13 SNX2 SNX25 SNX27 SNX5 SNX7 SOBP SOD2 SORBS1 SOS2 SOX13 SP140L SPAG1 SPAG16 SPAG9 SPAST SPATS2 SPECC1 SPECC1L SPG11 SPG7 SPIDR SPPL2A SRP54 SRPK1 SSBP2 SSH2 ST7L STAG1 STAMBPL1 STIL STIP1 STK35 STK38 STK39 STK4 STON1-GTF2A1L STRN3 STX16 STXBP4 STXBP5 SUCLG2 SUCO SUSD1 SUSD6 SYNJ1 TAB2 TACC1 TAMM41 TANC1 TANK TARS3 TASOR TASOR2 TASP1 TAX1BP1 TBC1D1 TBC1D12 TBC1D22A TBC1D31 TBCD TBCK TBPL1 TCEA3 TCEANC TDRD3 TEP1 TET1 TET3 TEX2 TFEC TFPI TFRC TGFB1 TGFBR2 THADA THAP4 THSD1 THSD4 TIA1 TIMMDC1 TJP1 TLCD4 TLK2 TM7SF3 TMCC1 TMED2 TMEM116 TMEM131 TMEM135 TMEM245 TMEM268 TMEM38B TMEM59 TMEM71 TMOD2 TMPRSS2 TOLLIP TOP6BL TOPBP1 TOX TP53BP1 TPM3 TRABD2A TRAPPC6B TRIM37 TRIO TRIP12 TRMT2B TRMU TRPM7 TSEN2 TSLIG1 TSPAN15 TTBK2 TTC3 TTC33 TUBGCP4 TULP4 TYW1B UBA2 UBAP2 UBE2D2 UBE2F UBE2G1 UBE2Q2 UBE3A UBE3C UBE3D UBR4 UBR5 UCK2 UFSP2 UGGT2 UNC13B UQCC1 URI1 USP1 USP28 USP3 USP31 USP33 USP34 USP53 USP7 USP8 USPL1 UTY UXS1 VAPA VAPB VIL1 VIRMA VMP1 VPS13A VPS13B VPS13C VPS35L VPS37A VPS50 VRK1 VTA1 WDFY1 WDFY3 WDR20 WDR26 WDR37 WDR41 WDR7 WHAMM WWC3 WWP1 XPNPEP3 XPO1 XPO6 XPR1 XRN1 XRN2 YAF2 YAP1 YEATS2 YIPF6 YTHDC2 YTHDF1 YY1AP1 ZBTB35 ZBTB38 ZC3H12C ZC3H7B ZCCHC4 ZDHHC20 ZDHHC4 ZEB1 ZFAND4 ZFHX3 ZFPM2 ZFR ZFY ZFYVE1 ZFYVE16 ZFYVE26 ZMYM2 ZMYND11 ZMYND8 ZNF133 ZNF208 ZNF215 ZNF346 ZNF44 ZNF451 ZNF462 ZNF483 ZNF510 ZNF562 ZNF569 ZNF608 ZNF611 ZNF638 ZNF644 ZNF727 ZNF800 ZNF827 ZNFX1 ZW10
Column: 41598_2024_71465_MOESM6_ESM.xlsx-Table_S4_1_CRC-vs-CRCP-diff-genesymbol_CIRCpedia

Paper: PMC11372121 (part 2 of 5)
